Paper: PMC6943616
Source: Rummagene, which extracts columns of genes from supplementary tables. Genes are given as human symbols even where the study used another organism, and not in the table's order.

Column: antioxidants-08-00581.nxml--Gene_Title
Caption: Realtime ready Catalog or Custom assays (Roche Diagnostics Ltd., Burgess Hill, UK) shown in **Table 1**  Real-time ready catalog and custom assays used for cDNA amplificationAtrogin1BNIP3CatalaseGABARAPL1GPX2HPRTIGF1LC3BMEF2CMyogeninMyostatinMyoDMuRF1NFκBNOX2Nrf2PARK2PINK1Sirtuin1SOD1SOD2
Genes (12): MEF2C CYBB MAP1LC3B PINK1 SOD2 HPRT1 SOD1 IGF1 GPX2 GABARAPL1 PRKN BNIP3
